Paper: PMC11861635
Gene lists read by software from the paper's tables and supplementary files (Rummagene). Names were converted to human gene symbols, whatever the organism studied; row order is not kept.

Column: 41467_2025_57090_MOESM1_ESM.pdf-43-Supplementary_Table_4_Sequences_of_oligonucleotides
Genes (5): GBP1, GAPDH, ATG7, GBP2, ATG5

Column: 41467_2025_57090_MOESM4_ESM.xlsx-S4_2-Unnamed_1
Genes (957): SIVA1, PDXP, IVNS1ABP, RECQL, HNRNPF, NAA38, GTF2A2, CUTA, RBPJ, CDK4, PDS5B, PDIA3, CEP350, NCAPH, PSMA4, SYNCRIP, FXYD5, SEPTIN11, TAPBPL, IL7R, LYAR, IFIT5, SMS, LMNA, TXNIP, COPS3, MT-ND1, CPLANE1, ANKRD44, DRAP1, BARD1, ITGA1, HERC5, FNBP1, C1orf35, PPP1R12A, NCAPG2, MRI1, ZC3HAV1, COX8A, TSPAN3, RPS23, SYNGR2, TMEM59, OGT, ITM2A, RPS12, G3BP2, CSTB, HDGF, REST, RABAC1, CENPE, MOB1A, TYMS, PSME1, MCM5, HSPH1, BRCA2, ANXA2, CD9, CCDC69, ATRX, ANP32E, EIF3L, SF3B1, RWDD1, HLA-F, CLINT1, VDAC3, ANKRD12, TESC, NCOR1, FDFT1, GSTP1, PSAP, CHIT1, GOLGB1, SMAP1, DR1, CLIC1, IFI30, CHCHD10, RCSD1, HEXB, RPS21, ACAP1, CNBP, CTSC, SMAP2, FAHD2A, DEK, DNAJC1, ZNF292, CDK2AP2, MX1, SRSF5, RPL30, SPINT2, KMT2E, ARPC5, COX6B1, ZFP36, CEP170, RPS7, SGO2, LSM2, PNISR, SCML4, CLEC2B, TNFRSF25, KIFC1, LYL1, FLNA, TMEM154, HIF1A, CYB561A3, EAF2, SLC25A11, STK4, SLC20A1, FGL2, BTG2, PRKAG2, CTSZ, JMJD1C, IFIT3, VRK1, IFI35, SH3BGRL, MRPL57, SAMD9, CD2, LAT2, CD3D, TULP4, SON, GIMAP1, RNASEH2C, PIN1, SNX6, SMDT1, CETN2, SNRPD3, H1-5, GIMAP4, RPS3A, JUN, NFKBIA, RALY, BCL2A1, GBP3, IQGAP2, H2AC20, CBX3, CD52, ILF3, CHAF1A, ANKRD11, POU2F2, NT5C3A, POLE4, ETS1, AP1S2, BLM, MCM4, TRA2B, TENT5C, DDX60, COX20, BRCA1, SRSF4, TRIM38, PIK3R1, FUS, WIPF1, SAMHD1, COMMD6, GPATCH11, MCM6, TCF4, CEP57, IFI27L2, TWF2, CDK1, CYB5A, LGALS3, RALGPS2, CD79B, AK2, RNPEPL1, PAGR1, HMGB2, LSM3, TUBB4B, NAPA, CCNL1, SKAP1, ITGA6, SMC3, GIMAP6, PLEK, LIG1, BRK1, IFIT2, RCC2, REV3L, RPS26, NKG7, ELF1, BTG1, CSDE1, UBA52, ARPC1B, LCP2, POGLUT2, DHRS7, MACROH2A1, HOPX, NME2, PRR13, LSM8, PSMB6, PSMD14, AIM2, HNRNPD, TSPO, RPL10A, SWAP70, CD3G, NUB1, RGS1, NSUN4, H2AC12, PRF1, SQLE, ARPC5L, MT-CO2, IL4R, PTBP3, PLAC8, RPL3, MARCO, TMEM230, APOL2, FCER1G, OSBPL11, TUT7, ITGB7, LAMTOR2, ISG15, PRP4K, ADAM10, BCL2L2-PABPN1, GZMB, SLC29A1, SMARCC1, PSMB9, CKAP5, ARHGAP45, MBNL1, RNF167, PSMA7, TNFAIP3, STIM2, KIF23, TMEM123, PLEKHO1, DDX5, WDFY4, ERAP2, SAMSN1, NKPD1, RPL39, RPA2, CIAO2A, CTSS, DIAPH1, DUS4L-BCAP29, DDB2, HERC1, HPRT1, SLTM, SYNE2, RBM8A, MYH9, TXNDC5, CELF2, MYCBP2, SAE1, CASP8AP2, MCM3, SNX5, AIF1, RPA1, IQGAP1, EIF4G3, ANAPC16, ATAD2, SPTAN1, RPL37A, SRRM2, CYLD, PAG1, SRRM1, IRF9, CTSB, LYN, SH3BGRL3, MARCHF1, PLCG2, SELENOW, TGS1, CAPG, ZFP36L1, TXN2, LYZ, CDCA5, LITAF, PSMB5, RNMT, LACTB, ETFB, PPIB, ASPM, BAZ1B, CD40, TRIM25, MT-CYB, RIPOR2, NUP50, XAF1, JAML, EVI2B, CFLAR, CD53, GZMA, MX2, EIF2S2, HNRNPDL, RRM1, DUT, SLC25A5, STAT1, RNF19A, SRSF10, SREK1IP1, ADGRE5, EZH2, MGST3, BUD31, FAM111B, METAP2, GPX1, CD4, TIGIT, LMNB1, ZNF581, MACF1, CENPC, EFR3A, RPL18, MT-ND4L, PCNA, STMN1, RESF1, KMT5A, MYBL2, SRSF11, DNMT1, SKAP2, MT-ATP6, CTSH, KIF20B, SERINC1, CDC25B, TPX2, SSR4, S100A10, CDC42SE2, CYBB, HLA-DMA, ACOT7, CCL2, DNAJB6, GIMAP8, SASS6, RAN, TUT4, GPR171, MKNK2, DESI2, SLFN5, APOBEC3H, PLEKHJ1, SEC11C, DHX58, NDC80, CANX, APOE, NOP10, CYC1, BHLHE41, SPNS1, PABPC1, CLEC2D, HINT1, REXO2, IFI16, DHFR, RPLP1, DLGAP5, RRM2, USP48, IRF2, LAPTM5, BHLHE40, TANK, GPR65, SRP9, RPS4Y1, DAD1, GPR183, SPCS1, KIF22, APRT, MEF2C, N4BP1, CDC5L, TOPBP1, NIBAN1, EIF4G2, ARHGEF1, GDI2, NUF2, CENPK, DBNL, TSC22D3, HCST, SP100, SMIM14, SYNE1, ANXA1, CTCF, BAZ1A, DYNLT1, CENPW, ZBTB38, MT-CO3, MTPN, SPC25, FURIN, M6PR, VIM, ACP1, TGFBR2, HSPA5, TACC3, SBSPON, SERBP1, H1-4, LCK, HLA-DRA, COX16, MFNG, PGP, HNRNPR, MT-ND3, PTPN1, FAM3C, HLA-DOB, IFNGR1, CDK5RAP2, TMEM131, PIK3AP1, UBE2J1, NSD2, RNF213, BATF, DERL3, FUOM, SLF2, CD68, PTPMT1, RNASEH2A, DOCK10, RPS20, KIF15, CD84, TNFRSF1B, ARAP2, PSMB10, CD48, RAP1A, UBE2L6, TRIM22, NMI, ATP5IF1, H2AJ, RGS19, BID, CISD3, HINT2, ZAP70, TRANK1, EIF2AK2, KLF6, PLAAT3, MPZL1, SNX3, CCNI, EED, SYPL1, ALOX5AP, ERGIC2, CBX5, KIF5B, APOL6, KMT2C, APOC1, GPBP1, PCED1B, IFI27, HERC6, CHD9, DYNLL2, LSM7, NTAN1, GPR155, SMC6, BLK, DTYMK, SERP1, SEC61B, PSME2, PIP4K2A, CKLF, IRF7, TPR, FANCI, PCMTD1, RBBP4, DDX39A, PKM, TMEM109, FIBP, MKI67, RNF145, CXCR4, BCLAF1, TUBA1B, RILPL2, IDH2, UHMK1, RPL13, RIF1, SCAF11, PARP1, SLBP, CTDSPL2, RPL22L1, CCNA2, NCAPD3, XPO1, DDX17, SMC2, PTTG1, DAZAP1, SRPK1, HTATSF1, EVL, DUSP1, SNX2, PAK2, COTL1, EIF3K, SUB1, BPTF, EIF3F, RPL15, CAPZA2, LAP3, GTSE1, OAZ1, ID2, CCDC88A, ZDHHC12, LSP1, SRSF3, SETX, CFL1, CD6, GMCL1, STK17A, CD69, OGA, PITPNM1, CCDC34, ANXA5, MPHOSPH8, MRC1, EIF5B, EIF4EBP1, GBP7, B2M, VAMP8, CLSPN, VPS13C, GPSM3, TUBB, MT-ND5, RACK1, COMMD4, TBC1D9, RFC4, STAT2, NASP, HAT1, WAC, GRN, DDX3X, SNRPE, RPL36A, SQSTM1, COX7B, DDX60L, ESCO2, IRF8, PHF11, NAA10, EPSTI1, CD74, TRIM28, NSD3, STX7, RAPGEF1, DDIT4, CPAP, RPL28, CD8A, TXNL4A, ARHGEF6, SDCBP, TUBA4A, SMC1A, EIF4A2, ARPC3, RNASE6, SPEN, NCOA3, NOP56, RBBP7, MAP3K1, NPC2, NDUFB9, MTHFD2, OAS2, CXCL8, SH2D1A, ACTG1, LSM4, CFAP36, DCTN3, CHD3, ZNF207, RPL38, MRPS21, PLP2, SMCHD1, HNRNPH3, ENSA, LDHB, CXCR3, SRI, GTF2I, PSIP1, PKIG, SMARCA5, ID3, USP1, MSH6, ELOC, GSDMD, POLR2K, ARHGAP4, CDKN3, GABARAPL2, ATAD5, HVCN1, CD19, SMC4, CD83, C6orf62, XRN1, ACIN1, ATP2B4, MT-ND4, KPNA2, HSP90AB1, HNRNPA2B1, PRDX5, GGA2, BOD1L1, PNN, DENND2D, HSP90B1, ROCK1, GMNN, LSM10, PFN1, POLR2G, CHD2, SRSF2, NIPBL, CALR, NUDT21, PNRC1, CENPM, MCL1, GLUL, RASSF1, ANP32B, TCERG1, EMP3, MRPS16, SSR2, MT-ND2, KRTCAP2, ASAH1, MRPS25, EIF1, RMDN3, LIMD2, CCR6, UBE2C, TINF2, C1QC, PPM1G, IL2RA, MEF2A, PBRM1, CD63, TAF15, EML4, UCP2, SSBP4, FBXO5, H2AX, GCC2, N4BP2L2, TRAT1, LTA4H, AFTPH, CDV3, SYK, KLRB1, C12orf57, COX5A, SH2D2A, ERP44, CD164, SUZ12, LUC7L3, CORO1A, GRB2, MRPL52, CALM3, GPNMB, ARL3, APOBEC3F, SKIL, HP1BP3, LTB, GLIPR1, SNX10, PFDN5, SNRPA1, MIS18BP1, ABCF1, ZNFX1, RPLP0, CNPY3, HELLS, S100A4, BANK1, SELENOH, CST7, LNPEP, MLLT6, SSRP1, SNRPD1, ANXA4, IKZF2, UBE2I, NDFIP1, HLA-DRB1, CCDC107, ACTB, CIRBP, CHMP5, WNK1, BUB3, ERGIC3, MTHFD1, DPP7, ARHGDIB, CNTRL, PIK3CD, POLD2, REEP5, PMVK, FN1, GOLGA4, RGS16, DBF4, LBR, TRABD, ELK3, DCTPP1, STAG1, CAT, FOS, VMO1, NCF1, TNFAIP8, KPNB1, EIF3M, FMNL1, RPS6, SLC25A6, FYB1, SP110, SCGB3A1, RPL35A, PSMA1, MFHAS1, UBE2S, IFIH1, ACAD10, SOD2, AKAP9, PPP1R15A, KLRK1, SDF2L1, CEP295, STK17B, SKA2, TAP1, CD247, CST6, ARGLU1, RPL27, KTN1, MAN1A1, PRC1, FCHSD2, UTRN, MT-CO1, ADAR, APLP2, LGALS3BP, SLAMF7, OASL, ALDH1A1, HMGXB4, MCM7, PARP14, RAD21, GZMK, KIF11, KLRD1, TMEM243, NUDT1, CCL18, PRRC2C, EIF3A, LSM5, CD47, SNRPB, SERPINB1, SH3BP5, CHEK1, HLA-DQA1, RPS13, ARF3, ITGB1, TMEM131L, NAP1L1, PARP10, KNL1, H1-2, TAGLN2, RFC1, MYL12B, REL, AKNA, HDLBP, BDP1, MAN2B1, SP140, IFI6, FCMR, TYMP, CENPF, PDE7A, RPL17, RGCC, FABP4, PRDX1, AMDHD1, SHFL, CTNNBL1, EIF1B, COA1, TOP2A, FKBP5, BIRC2, LRIF1, USP15, PHF19, WSB1, CMTM6, NCAPD2, CD81, PSMB2, RBM17, SARAF, BRI3BP, ITM2C, CCDC50, UQCC2, SESN3, RPL23, MS4A1, PIKFYVE, KCTD20, PTPN6, MT1E, HNRNPH1, USP34, SUN2, ITGA4, SLFN12L, SLAMF1, BUD23, RPL9, CD99, KIAA0040, NCAPG, SUSD3, HNRNPU, ARID4B, ITGAE, SUPT4H1, SP140L, GIMAP7, H1-3

Column: 41467_2025_57090_MOESM6_ESM.xlsx-Figure_4-Cluster
Genes (7): C7, C4A, C9, C3, C5, C6, C2
